Paper: PMC1182397
Gene lists read by software from the paper's tables and supplementary files (Rummagene). Names were converted to human gene symbols, whatever the organism studied; row order is not kept.

Column: 1479-5876-3-25.nxml--Chemokine
Caption: immune cells, including T cells and MAs, into the tumor environment (Tables 3 and **4**)  Chemokines involved in ovarian pathogenesisCCR4CCR2CCR5UnknownCXCR1, CXCR2CXCR4
Genes (9): CCL18, CCL2, CCL22, CCL3, CCL4, CCL5, CCL7, CXCL12, CXCL8
